Paper: PMC9563334 (part 3 of 3)
Gene lists read by software from the paper's tables and supplementary files (Rummagene). Names were converted to human gene symbols, whatever the organism studied; row order is not kept.

Column: Table_1.xlsx-Biomarkers_2_clusters_of_b_cell-Unnamed_4
Caption: Click here for additional data file
Genes (2194): IFNLR1 TRPV3 LGI4 HHAT FAU TNFRSF13B H4C3 ADORA2A DENND2C EFCC1 DNAJA3 BTLA NBPF9 SH2B2 NPIPB2 PAIP2B FCRL5 SLC67A2 TSC22D3 PWWP2B SHMT2 CCL22 FA2H LTBP1 CHRNA5 SMTNL1 CENPS ACY3 NUP88 UPF2 FBXO16 ENTPD7 FAM3C SLC12A3 TBX22 SEC24A ZNF670 RPL32 NIBAN3 ABHD14B IDO2 VAC14 CARMIL2 RIPOR1 GPR176 TOMM34 MYO3A DLK2 ZNF165 ZCCHC7 KLLN CHMP4C CLCN1 SLC1A4 NOLC1 FLNB ADAM28 ACSM6 GABRR2 LRRIQ4 RPS15A PON1 LILRA4 FOXS1 NSUN5 KLHL32 RABEP2 GPR160 ANKLE2 HSF5 AK9 BPHL RNF103-CHMP3 RALGPS2 PCDH9 TM4SF5 TMEM154 FAM117B COL21A1 CCR6 ZNF821 ZNF107 PPY FBXW7 BEX2 HLA-G SLC13A1 UNC119 TBX6 TPRX1 ITPR1 LAMP3 CCDC50 SS18L2 PPP1R3F TLE3 GTPBP1 TRPV1 SLC25A33 LHPP EPB41 TRAF3 ATF7IP2 WNT16 HGD PRMT1 LYPLAL1 ZIK1 CRB3 RGS16 RCSD1 BMP6 CUL7 TP53I13 GCSAM LAMP5 NCOA3 TAF7L LIMD2 AFF3 MS4A1 FOXN4 MAP3K21 SYVN1 MARVELD2 MYH1 CFAP20DC RPL31 PKHD1L1 RIC3 CAPN14 PADI2 PRAME TMEM38B SYT9 XRCC3 HOMER2 MAP3K9 ENAM AEN GPS2 SSTR3 CHIT1 HMGA1 SEMA5B VARS1 BEND6 BHLHE41 CNTNAP1 ANKS6 GPC2 TSPAN3 SYT13 ASB2 ZNF214 CATSPERG ALOX12B EIF2AK3 NLGN4X HRK GABBR1 NR1H2 NR4A3 PTPRF ZNF462 KCND3 ZNF135 ANKRD33B FCHSD2 ZBTB46 GUF1 C1orf74 RHEX ZNF888 HIVEP1 NME4 S100Z NEGR1 PRRX2 SOX10 INPP5A HAND1 RPL29 RASSF6 ZBTB32 PIP5K1B TMEM74B PITPNM2 ZNF723 TOR3A EML6 ERGIC1 LMO3 OR2G6 MGAM2 ARR3 HIPK2 RPS11 LRP2BP ADD2 SLC19A3 DDAH1 DYNC2I2 TAP2 HMGN4 H4C4 RECQL4 CPVL DIO2 CIB2 LGALSL ZNF844 HLA-DOA RPLP2 TSTD1 RASL11B CFAP251 ZNF285 BET1 NOTCH4 ANKRD44 C12orf42 RNF32 RPS27A SLC60A1 RND1 EIF5 FANCB FZD6 REC8 ICAM3 TMEM238 RYK ICA1L GPR156 C1QTNF6 CHD6 SARNP MCM5 PARD6A FAM81A EEF1B2 SELENOM DGAT2 ANKRD13A LRRC19 SYNGR2 TMEM198 RPL35A PARP15 TRIO FAM110D NAPSA GRAMD1C AMOT HOXA3 CACTIN CRIP3 TMEM131L SLC37A1 VEPH1 EML5 SPATA2L SYCE1L VSTM2B SPHK2 BMP8A PLEKHG7 JADE3 CCM2L STK17A ENDOG AOC1 FAABTP PACSIN1 INKA1 STAG3 PPEF1 USP19 CIMIP6 FAM135B NOX5 SLC9A3 TMEM52 CLINT1 NET1 LRRN1 ITGA2B GNB3 OXER1 MAP3K19 PARP1 SLCO5A1 PARM1 POLR3D C8orf48 COL16A1 OSBPL3 MSI2 DIRAS1 ADH4 MYBL2 AIDA KIF16B CASP9 PPM1K BAG2 IFT46 USF3 MCOLN2 RHOH PASK CCDC39 TMPRSS11A DIPK1A TFF3 DUSP15 REXO1 POLR2D IGL CENPV CPNE3 OR2A42 PRR15L EEIG1 IARS1 SNRPN ESR2 FRK MANEAL HTR4 DCC KCNQ5 TXNDC11 POU2F2 VASH2 FCMR PSPN CYP2C8 MREG RPL21 RPL9 SMIM20 ERP29 PRR7 CHRNB4 C18orf63 DNAJB7 CERS4 KLHL4 RNASET2 DNAI7 CSNK2A2IP CD79B MARCKSL1 IRF6 ADCY10 ALKBH4 PARP14 PTCHD1 CPLX3 ANKK1 HNRNPA1L2 RAB7B CADPS2 TRAF4 KLHL22 ZNF547 UST ELSPBP1 CARMIL1 ZNF772 MBD4 HHLA2 BFSP2 BPIFB1 GALNTL6 HMSD GLYATL3 TBC1D32 PLCD4 KDM5D PIGZ ALOX15 THAP10 NOPCHAP1 BLK SP100 HLA-DPB1 CD72 ARHGAP44 ZNF154 AK8 RBM7 PLAG1 TCL1A NUP210L ZNF730 JSRP1 PKDREJ DDX20 RPS28 SCIMP ASS1 RPL7 NKRF RASL11A TBX5 TOMM5 TTC9 ZNF419 TMEM185B RASGRP2 SPATS2 ADRA1D USP45 LARP1B SEL1L3 EHD3 TPD52 SPSB4 FCRLA CREBZF SIDT1 EPHA3 DSG2 SPRYD4 ZNF296 KLHL34 NPFFR1 MSMP STEAP1B C10orf90 CLCN4 ZNF366 ARHGAP42 SHD ATPAF2 LRP5 ANKRD7 VAMP1 IDO1 PLP2 HSPA12A SPACA5 MUC1 OR51I2 TEX48 COL9A1 PHF1 ZNF700 YPEL5 CCDC74A INCENP LY9 TFEB DNAH5 DUS2 SLC34A2 ACSM1 PRB3 CYP21A2 FBXO46 NPHP1 SRRM5 SAMD12 APC2 POLH NUP35 BACH2 LRRC36 CHRM5 GEMIN4 HASPIN SNX3 PTPRS SPAG6 COL12A1 TUBA4B EFCAB13 NT5E PHF21B TENM4 LONRF1 TUB BAAT CDCA7L ZNF17 MAP4K2 RPS14 STPG4 FMO3 ANGPTL5 TRIP10 NUAK2 CD37 ZNF442 PDCD2L ZNF257 ARID5B GOLGA8H ZNF639 CCND1 POU2AF1 EPN3 STAP1 CCSER1 PYGO2 ZBED3 TRIM73 MROH9 FAM167A HHEX OSTN CYP2D6 DCX TGIF2 AGMAT FHIP1A NRXN3 ZNF852 KCNN4 BCAS1 UGCG CARD11 FLT3 TMPRSS13 KIRREL3 CLEC4C ZFP28 RAB36 IBA57 IL17REL P2RY10 TENT5C SPMAP2 FAM111B SVIP APOM BTG2 RFX5 TMEM98 TUBA1A THSD7A GPC6 LY75-CD302 CCDC190 NDE1 PMF1-BGLAP ZEB1 PTPRK RHBDD1 TPTE2 SVOP ZMAT1 CSKMT KCNIP3 FGF16 ARHGEF5 KIF3B NKPD1 CCR7 CFAP54 ZNF653 HSPA4 HOMER1 MARVELD3 ARPP21 BASP1 CCDC196 HERPUD1 EQTN LSMEM1 TEAD2 KDF1 RDH14 SLC24A1 CD52 GJB7 RPS27 ADM5 NKAIN3 RPS18 STAMBPL1 CACFD1 TMEM200B GPRC6A AMZ1 G6PC1 ZDHHC21 AP1S3 POLR3E C17orf113 FGD1 RUBCNL ARHGAP20 RTKN NRG3 PKNOX2 CEP131 GRK6 TREML2 RALGPS1 CYSLTR1 BCL11A SPPL2B CFAP263 PLEKHG1 RAB3IP MFN1 SIGLEC10 IL9R FBXO17 CIMIP7 PNCK MAD2L1BP ARL4D SHLD3 TAS1R3 ALDH3B2 ZCCHC18 GRAPL CATSPERZ OSER1 MICAL3 NUBPL R3HDM4 DPF3 TKFC FBRS COL5A3 LRRC23 SUSD3 ANGPTL1 PIERCE1 RSPH10B2 RPL14 SIAH3 INSR VEGFC ZNF92 RAB11FIP4 FBXW12 PMAIP1 CLVS1 COBLL1 XPNPEP2 PPP1R16B PPP3CC MSI1 MRNIP ENTREP1 SHCBP1L CD74 MTO1 BEND5 GPR18 ERICH5 ISG20 CXCR4 PLA2G10 SPDEF CNKSR2 CGREF1 PSAT1 C17orf67 ZNF532 VRTN SPTBN1 ASNS CEP43 LPAR3 TRAF5 LASP1NB TRHR TMEM125 VDR ANKRD28 RPL22L1 TIMCC HDAC9 LAMC1 OR2T10 CLEC17A RHOXF1 SLC2A1 DRC3 MFAP5 RPL27A PIK3C2B PAQR7 LRRK2 CNR2 HUNK ABRAXAS1 TMA16 ARHGAP17 SOX4 RPS12 ZDBF2 ARSI FMOD NIN SLC9B2 FAM229B BEND4 HLA-DRB1 LRRC56 ELN IGSF22 SOX7 ANKRD30BL RGS7 HLA-DMB PNN NXPE3 COL19A1 ANKRD65 CORO2B STMN3 CD180 CCDC78 BMF SPNS2 KCNU1 POU6F1 MAP1B MYCBP2 KIAA1958 PRPF40B PLCG2 SH2D3A PRDM2 GAS2 GEN1 RRP9 DNAJC10 HAGHL RGMB MSANTD3 SLC9C1 GLDC GPATCH4 WNT5A LAMA5 RASAL1 AFDN CXXC5 SEC31B PWP1 TMPRSS4 ZNG1A NR0B2 PRKCZ ZNF155 SPRY4 KIAA0319 A2ML1 FAM117A DOP1B FAM177B DUSP4 TBX19 CELSR1 XDH AMT ADAM19 IL12B FCRL2 SNURF TARS3 GLRA3 LYPD6 MYOC RACK1 FOXB1 FNBP1 C1orf115 USP44 LPAR4 TNFRSF17 REPIN1 PRDM8 MDGA1 LRRC26 LYRM4 GPR157 METTL25B KLF8 ESRP1 EEF1A1 CNDP1 HLA-DRB5 CPNE5 RSPH4A SERPINA9 RRAS2 TMC1 SIT1 MARCHF1 RHPN2 RIOK2 TRIM38 CLEC16A ZCCHC10 NEDD9 EIF3F FBXO21 SNRNP25 IQSEC1 NUGGC CFAP99 SYPL2 IRS1 IL34 CCDC116 OSBPL10 TYW2 SERTAD2 GPC1 SYBU PROM2 SNAPC4 CENPS-CORT RPL8 PNOC ADM2 RPS6KA6 PANX2 GRM5 MYO5B PTH C19orf18 QRSL1 PTK2 FZD3 CHODL CD1D GRHL1 NAT10 RGPD3 ANKS1B CLDN19 ERC2 PPP1R14A ZBED5 ZNF860 LYRM1 OR2T2 ALKAL2 CD79A MIXL1 RPL10 MYO18B PRKCE SDC1 TMPRSS11D METTL24 VWA7 PTPRB ALDH1L2 SLC4A5 LRRIQ1 IL6 MYEF2 OXT P2RX5 NEUROD2 PYGM ANKRD53 C5orf63 ESPNL TCTN1 ACTR3C TAGAP CHAMP1 CXorf65 TPTEP2-CSNK1E RWDD3 PLPP1 SLC6A16 MYL6B TREX2 WDFY4 LSR SLCO2A1 VOPP1 FADS6 NGLY1 POLG2 HTR3A PTCRA CYYR1 SLC16A13 DGKI MIDEAS EXPH5 IL23A ALG1L2 COL8A1 ZNF436 LIX1 CLMN C10orf105 RBM11 TULP1 BCL7A TMC3 ZNF587B GUCY2C TSHZ2 ROBO1 ADAM29 SOX5 ZNF669 TUBB4A FRAS1 RNF212 SMCHD1 IDH3A ZDHHC23 EIF2D CWF19L2 DAO DIPK1B ZNF441 WDR27 HDAC5 EID3 CCDC110 RPS8 RPS4X TNR AKR7A3 ACVR1C EDEM1 FAM149A ARFGEF3 RIPOR2 ZNF490 SREBF2 HINT1 COQ7 TEX29 GOLGA8A ZNF829 SERPINF2 SLC29A2 RGS4 C1orf105 ECE1 DDX28 APOBEC3B L2HGDH SNED1 STX7 ATP9A GRAMD2A HLA-DRA BIRC3 SDK1 CLNS1A CCDC126 RFC5 TNFSF9 DYNLT2 KIAA1191 ZHX2 DEGS2 TNFAIP8 ARHGAP39 ICOSLG FBXO27 PRICKLE1 FUT6 POU2AF2 HELLS GLYATL1B CYB5R2 RPL41 SLC17A9 ZNF35 MOXD1 ZNF556 CBFA2T3 MTRFR PPP1R14B HS3ST1 AGMO RPAP3 KIRREL1 SLC13A5 UGT2B17 THBS2 ZNF3 TTLL7 SNX25 IL12A COL4A4 RPL13 AFF2 SGPP2 MAST4 SP110 TSPAN13 CNTN5 LARGE2 AADAT FAAH2 PCDHB9 TAF7 GABRB3 SMIM36 ORAI2 ZNF208 CIAO3 NKX3-1 SAV1 NIPAL2 TAFA5 KDM4B ACSM3 SMARCC1 OSMR HNRNPA0 FCER2 ZNF223 ZNF318 CENPM FBXL14 LIPI NEK6 DRAM2 CD19 FAM186A TIMM10B CDAN1 METTL8 PRKD2 SLC23A1 NID2 SERPINB9 PLEKHF2 TFAP4 RPS21 REELD1 KCNRG ERI3 ZSCAN16 CREB3L2 MEF2C LY86 ADAMTS6 PRTFDC1 SPAG1 INMT NT5DC3 NETO1 PYCR1 BRSK1 RPL3 KCNC3 PRAG1 IRF4 SYTL1 SACK1G PPP1R37 CHGB ANKRD46 NUDT17 LSM7 PLK2 ZNF157 WFS1 PPM1J ANKRD20A1 LYZL1 TAL2 NRK ZNF525 TLE1 OFD1 ABCA7 NUP210 CNFN PPAN ILDR1 GSAP OXCT2 ARHGEF18 HLA-DQA1 LYRM7 CPXM2 NT5C IZUMO4 ARHGAP11B AIRIM PHYHIPL GORAB SULF2 IFNE SPAAR LRRC66 TTLL8 NFKBID BATF3 CYP2E1 ZNF624 CYFIP2 HLA-DOB DENND5B U2AF1 SNN RPS13 SLC25A23 CDH9 PKIG GABRA4 OR13A1 SLC32A1 ENOX1 TSPYL1 SCUBE2 SLC16A11 KCNK17 MUC5B SPIB DAXX CFAP418 TRIM5 SH3BP4 PARP3 PRSS16 KRABD2 ST18 MTTP ANAPC16 LPAR5 CA13 C3orf22 BEX5 PNMA1 RPLP0 DDR2 SP140 CLCC1 ARL10 C9orf43 MIPEP LYL1 CCDC187 LIN9 CLK2 GRAP WNT3 ALDH5A1 KBTBD8 GPM6A PIP5KL1 SLC15A2 RLN3 SEC11C TMEM210 RPS16 RPL6 ZNF215 TTLL6 MAPK10 NPW RHCE MYCL P2RY8 ZNF493 AICDA PLEKHM3 SPINK2 ZNF883 USP27X HVCN1 CSNK1G3 BTC UNC5CL AP1G2 PRKD3 ATP8B1 KMO SDR16C5 IDUA SMAP2 SPIN3 ARL5B CCDC24 MRGPRF ZMYND19 H2AC21 GABRA2 C11orf24 BNIPL CNTRL SIPA1L3 C2orf15 KLK1 BOD1L1 BTN2A2 PCBP4 AIFM1 CEP295NL ZC3H12D KLHL14 DMKN CDC40 VN1R1 TMEM269 PAICS CD80 C8orf74 HAUS5 PTPN6 CYP4X1 TNIP2 PRDM6 BIK FBN1 SMPD3 HLA-DPA1 TBC1D3 TECTA ZCCHC4 KNTC1 SMIM14 EPHB1 ZNF418 PYCR3 ZBED6 CTC1 SPON1 PREX2 GALNT14 NCF1 DCAF4 TUNAR CFAP298 TSKS SMG8 TEX10 HMGN1 INPP5F WNT5B ASB14 PEG10 RLN1 CCDC77 TMEM131 PAX7 AMN1 RASGRP3 NFATC1 CCL19 RPL12 RUNDC1 CFI RBP2 ADTRP ANGPTL6 N4BP3 DDX43 ABCB9 CROT SCFD1 C19orf33 TRAPPC2B GEMIN8 QPCTL PCLO USP6NL STX1B ZNF10 HLA-DQB1 TSBP1 C1orf50 ZBTB10 TLCD4 CNR1 AGPAT5 PGBD2 LARGE1 PTPN1 AFTPH SEMA4G FAM221A NPM1 PAOX RPL23A NPIPB9 TP53INP1 COL17A1 BDH1 SYCP3 LAMA1 LIPG TEX9 RPS19 SLC12A2 ZC3H12B EZR CCDC127 LOC102724971 ODC1 ZNF853 NPHP3 CAPN11 DMXL1 RAB4B DNAH10 PLD4 ANKRD30A NOC3L DNAJB13 DYDC2 CD27 AKAP11 ZNF543 RPL18A MYH15 LBHD1 PEBP1 C14orf93 VPREB3 NUP160 COL9A2 ATOSA RP9 MAPK11 TRAPPC14 SASS6 SNX10 KCNJ10 STK33 MASP2 SAMD7 UBIAD1 TBC1D10C NPAS1 CYP2A7 RIPOR3 RNFT2 ICAM4 HSPA12B NIPAL4 GPLD1 NSMCE3 TNFRSF10A MZB1 ZNF627 RPSA SDK2 GAPT ZNF548 SLC12A8 NDUFAF6 ADK KTI12 FBXL13 GNB5 SPAG4 CD22 ACAN FARP2 RASGRF1 PEBP4 ZXDB IFIH1 CALHM3 NEURL1B COL4A3 WDR64 S100B DGKG C17orf100 MDH1B EFNA3 AKR1D1 MYO7B POLRMT HDAC11 SUV39H2 PLOD2 STARD5 ADAT3 NOX1 KCNT2 DPEP1 GCM1 TPH1 MYO5C CLEC18C SLC5A10 PIERCE2 CLYBL KLHL6 TUBB2A ZNF416 RPL26 DCK EAF2 LMBRD1 RNF43 SINHCAF NPIPB11 MAP3K7CL CFAP299 SNX22 EPB41L4A ARHGAP24 ZNF222 TMEM62 C9orf57 CD40 DCAF4L1 NKX6-3 PIM3 IL26 SELL GPX7 CD83 TMEM243 CABP7 GYG2 TGM7 BMERB1 FCRL3 ZFAT HLA-DMA RHEBL1 CBLN3 ADPRM XKRX FBXO15 ADAMTSL2 MAPK8IP3 SEMA4B OXCT1 GNL3 RPA3 SNTN TLL1 LIPT2 DUSP5 MRPL49 MINDY4 NTNG1 ANKRA2 GPT2 RPS15 RSL1D1 BRI3BP SLC25A19 CLDN14 FAM171B IFT56 RLN2 PRKCB SLC9B1 DAPP1 HCRTR1 PLA1A CAMK2D HPS5 SUSD5 TRIM22 EIF1AY ZBTB24 SOBP RNF103 CLN8 NLRP11 CCDC120 SLC13A4 PRIMA1 GJA3 ZNF395 HOOK1 TCF3 ZDHHC19 B4GALT2 RPL11 AMFR NIPSNAP1 ATP2B1 KLK2 RBM38 GPR183 NXT1 ZNF711 ST6GALNAC5 TACSTD2 LDLRAD2 CYP46A1 SMPD2 MYO6 VGLL3 ZNF619 CCDC191 TMED8 MTFR1 KDM6B GPR146 SMC6 GCK HIP1R EGLN3 LHFPL5 PALM2AKAP2 NOA1 RPL39 CEACAM21 CCDC6 SIX5 ALDH18A1 TAF4B TM7SF2 TLCD3A RPS17 ATIC HTD2 FBXO10 MATN2 BTK KANK1 NOVA1 RPS7 PXK SGO1 GYPE INPP5D ELOVL5 NRARP TRIM26 NGFR SH3GL3 PIP4P1 HOXA9 SLC25A42 VAV2 EIF3L C4orf51 GLYATL1 KLHL29 BTNL9 TP63 PCSK2 EBF1 KCNG1 AZU1 KYAT1 KAZN RPL34 LNX2 DQX1 VEGFB KCNIP2 TIGD3 SACK1B XKR6 LYPD6B DNAI1 MNS1 TMEM182 RPL36A-HNRNPH2 ITGA8 NLRP9 NXPE4 EDN1 PKIA IKZF3 HSH2D TOP1MT SMDT1 SH2D3C CHD7 MAP9 TNRC6B FUT8 SLC39A3 BCL2L2 SHISA8 LYN ST6GALNAC4 RAB30 SPDYE3 XCR1 SQLE RPS6 ABCB4 SEMA3D EXOSC2 TP73 NPPC TSSK4 GPR39 ZNF736 CCNG2 ANXA8 AJUBA MAP4K4 FAM216A MTERF4 ZNF37A EBF4 MTMR1 PIM2 HLA-DQB2 BMAL2 MORN1 POLD2 HSP90AB1 PMEPA1 SLC24A4 ZNF8 HTR2A C17orf75 CD38 CLN5 TMEM86B USP46 CLEC9A AMPD1 ZNF502 LRRC1 RPL36A BMP7 FBLN2 GOLGA8B SCRN1 ZNG1E ZNF582 APOBEC3F AEBP1 CD82 FKBPL TACR1 IFT57 BANK1 MRPL38 ZNF606 CDKL5 ITPR3 RAB11FIP3 RAPGEF3 EEF2 ZNF608 ELOA ZNF567 KRT18 POU2AF3 EXOSC5 ABCA5 OAZ3 ETV7 BCAS4 RPS25 SERTAD4 ATL1 SERF1B IRF7 NBPF15 SYPL1 EPHA4 ZNF605 EGR3 STRBP CCDC32 OR4N2 ADGRL4 ZNF229 BCL2L11 SPACA7 WWTR1 ZMIZ2 PRKD1 SEC62 IRAG2 E2F5 SEH1L HLA-DQA2 UNKL ARHGEF26 AQP11 CYB561A3 GALNT5 TTC12 AHSG LTA SPATA18 FDFT1 SHANK3 MAGEF1 TBC1D22A SV2C PPP1R9A ZNF433 TMEM229B SLC22A6 HFM1 ALDH1L1 ZNF287 RPL23 SLC44A2 LMNTD1 ZNF280C PDE7A POC1B-GALNT4 SLC38A1 RPS3 GDF7 SERPINB5 NAT14 C1orf54 PLEKHG4B INF2 SP140L ZNF439 STOX1 CYP17A1 CLIC4 MRC2 RPL17 NOP53 CCN5 BICD1 TAMALIN HMCN2 CELA2A NFKB2 FAIM TIGD1 GRB7 TLK1 CHPT1 MED26 RELB SYCP1 RNF41 SAMD11 PLA2G4C RAB11FIP1 AQP5 CSGALNACT1 CADM2 EEF1G SBNO1 RPS20 ANGPT2 NAP1L1 REL CDHR5 POLR1H IGLL5 MLN CLDN18 RGSL1 TOP6BL PEX5 CXCR5 TTC21A DDX25 SMARCB1 MACC1 ZNF713 DEXI KIAA0040 ENKUR TRAM2 ZYG11A IL1A TVP23A TMEM134 OCIAD2 ZNF425 RPL15 RRH POF1B NSMCE4A RPL5 GLO1 TCEA1 FAM43A TLR10 CALML6 NSD3 CBX7 MYC PLEKHB1 DTX1 PPEF2 TOMM20 SLC44A4 SEMA6C SGSM3 DFFA PP2D1 NFX1 FICD TCP11L2 ZNF423 PAWR ITGB4 LGALS2 IRF8 EEF1A2 H2AC15 ZNF19 ZBP1 RBMXL2 IPO5 KLC2 CHMP7 RPS23 P3H4 USP11 OR2L2 SWAP70 OIP5 LTB MAP3K13 SELP RPL7A AMN MEI1 TAF1A MGAT3 RTL10 MTMR4 IL40 ANKRD42 ID3 FGF9 ZNF275 CCNB1 WDR74 TMEM132E PAMR1 ABI3BP DHTKD1 CEP97 MGAT5 POLM ZNF286A C5orf46 MOGAT1 SLC7A11 EPB41L5 RPL22 RPL37 SELENOV FCHO1 TTC7A APPL1 TERF2 ARL14EP CDC6 SCT STAC LRRC4B RPL10A DLGAP4 REST ANGPTL2 RCN2 TSGA10 RPL4 AKAP1 DNASE1L3 TERB1 RPLP1 EFCAB12 TXNDC5 PDK1 VIP CDH22 IL24 PIF1 NLGN4Y SPACA1 TLCD5 RPS10 OR2AG2 CYP2U1 DNER DNAJC5B SLC39A5 KDELR3 GAB1 FOXP2 CFAP210 RPS3A ZNF506 PLD5 VCPKMT CLNK MAGIX C1QL1 VWC2L SLC2A6 AKAP19 WEE2 MICAL1 COL9A3 PRCD SLC41A2 NEXMIF SRM NXPH4 SPAG17 ZNF581 EOLA1 C4orf54 LAMC3 KCNH8 JAM3 BCL2 SLC25A6 MS4A18 SLC38A4 ERAP2 CDK4 TVP23C ENTPD4 SDE2 LY75 RPL30 SPINT2 SOX30 DERL3 ZSCAN32 SPMIP4 KICS2 ZNF814 FAM149B1 MACROD2 ANXA13 EHF CDK14 ZFP69B SMOC2 JCHAIN CLMB PDLIM1 SAXO2 RPL36 PALM FMO1 CR2 ATP2A1 NPIPB15 SMAD3 GNAZ IL16 RPS29 NCOA7 SOWAHD OR2T11 ZNF473 CDC16 CA2 TUT4 ZNF544 KCTD1 SHISAL2A LDAF1 EXTL1 TWIST1 CRACD RPL18 FCRL1 KCNN3 ABCA10 MTG1 UCP3 RPS5 FGF14 SOSTDC1 KRT5 TLCD4-RWDD3 METTL21C SMARCD1 EPN2 AIM2 TLCD1 SLC6A8 MAP4K1 SAXO6 SYT7 FANCD2 FADS3 FUT7 RFT1 LRRK1 FAM186B PSD4 CNNM3 USP12 NLRP14 SLC9A7 SVEP1 PSIP1 ATP2B3 RPS2 CASZ1 NLRC5 ACBD3 MYBPC2 GJB6 DNAH8 ZNF620 MFAP3L CD24 KLHL5 OVGP1 ROBO2 KHDRBS2 PRR29 ZNF763 MYO1D GRHL2 TSPAN33 UBE2J1 CIITA FBL ZNF93 RPL19 PLIN4 PTCD2 DNAJC25 PAX5 UVRAG WNT10A SSPN TM4SF18 GNAT2 PPIL6 HMGCS1 PDZRN4 NFIX ZNF256 KISS1R PSMA8 BTNL2 COCH PRKCG USP48 EBAG9 STMN4 SLAMF7 WHRN ITM2C PDLIM4 ARHGEF15 CTHRC1 EXD2 PRB1 FKBP1B AARS1 ARNT2 CD200 OR10G3 DRC11 CACNA1G JADE2 RPL13A LMX1B BLNK GGA2 PACS1 STKLD1 TMEM156 CHL1 MEN1 KRTAP5-9 ERMARD CRYBG2 PIANP MYH3 CD70 MSMO1 ABCC2 OSBPL2 SLC26A7 CPN2 PCSK4 DOK7 ZNF827 PPA1 DNHD1 CLPTM1L KLC4 MYT1 KCNMB2 CDH1 PLPP5 ST6GAL1 ZBTB5 CLASRP SLC25A29 HID1 RAB39B ZBTB6 DENND6B GRIK3 TXLNB HCN3 SLC35F2 PAK3 TBL1Y SAMD5 COL24A1 DTX4 NYAP2 ADD3 TIFA GAD2 PHF6 TARM1 RHOBTB2 RWDD2A SRSF8 NEK8 RAVER2 CDH11 ZNF667 SYN3 CD1C SPATA31H1 UBE2U PRSS3 MYBBP1A DDX47 SEMA7A ZNF735 MORN3 CCNQ ENPP1 UGT8 TNNC2 GLCCI1 SHF MSTO1 ENHO UCHL1 URAD SCN3A PRB2 DNAJB9 CERKL BAIAP3 ZKSCAN7 OR1L8 STUM FKBP14 RGPD2 ZNF804A MYH11 RANBP3L TNFRSF13C TIFAB MAP2 GINM1 TMEM263 PRDM4 CADM1 ZNF658 OTX1 MAPK13 TBC1D9 TENM3 OLFML1 NIPSNAP3B TCOF1 ATP2A3 GUCD1 TUBB1 SETBP1 GNG7 MAP1A PHLPP2 SLC39A10 BCAN QSOX2 RUBCN PROC WEE1 SDR42E1 CHRNA1 GNA12
